Paper: PMC10917534
Gene lists read by software from the paper's tables and supplementary files (Rummagene). Names were converted to human gene symbols, whatever the organism studied; row order is not kept.

Column: AD-15-2-445-s.pdf-1-Gene
Genes (35): ATP6V0C, COX6B1, ADAMTS1, COXFA4L3, CCL11, CHD2, CD44, ARID1B, ARID5B, COX20, CLU, APOD, ARPC4, ADH5, CDC5L, COX8A, CALR, CALD1, BAZ2B, CAPG, COX17, AQP11, CRHBP, BHLHE40, CSRNP1, ATP5F1C, CNN1, C7, BNIP3, AICDA, ATG101, CFAP36, CD14, BRI3, BCL2L11
